Paper: PMC13795838
Source: Rummagene, which extracts columns of genes from supplementary tables. Genes are given as human symbols even where the study used another organism, and not in the table's order.

Column: DataSheet4.csv--feature
Genes (17): TFRC IL6 GCLC ACSL4 MMP3 IL1B CD163 COL1A1 HMOX1 GPX4 SLC7A11 NFE2L2 FTH1 PTGS2 NQO1 CD68 TNF

Column: DataSheet5.csv--feature
Genes (13): PTGS2 HMOX1 GCLC CD3D NFE2L2 SLC7A11 GPX4 FTH1 ACSL4 PECAM1 NQO1 CD68 COL1A1
